Gene lists read by software from the paper's tables and supplementary files (Rummagene). Names were converted to human gene symbols, whatever the organism studied; row order is not kept.

Genes (9): DLG4, AKT1, AIF1, HK2, PFKFB3, SYN1, ATP1A1, PKM, SYP
Column: 12877_2025_6367_MOESM2_ESM.xls-Sheet1-Primary_antibodies

Paper: PMC12465995
